Gene lists read by software from the paper's tables and supplementary files (Rummagene). Names were converted to human gene symbols, whatever the organism studied; row order is not kept.

Genes (6): GAPDH IL10 IL17A IL4 IL6 TJP1
Column: mmc1.docx-0-Cytokine

Paper: PMC11697280
